Source: Rummagene, which extracts columns of genes from supplementary tables. Genes are given as human symbols even where the study used another organism, and not in the table's order.

Genes (9): CD14, CD22, CD44, ERBB2, FOLH1, GNRH1, IL13, IL4, VEGFA
Column: 13045_2022_Article_1320.nxml--Receptor
Caption: surface receptors to enhance tumor accumulation have attracted extensive attention in recent years. Table **1**  The overexpressed receptors on various tumor cells and their ligandsFolateCD14CD22CD44αvβ3 integrinTransferrinHER2EstrogenChemokine (CXCR4)LHRHBiotinPSMAVEGFIL4IL13Asialoglycoprotein receptor (ASGPR)

Paper: PMC9469622
